Source: Rummagene, which extracts columns of genes from supplementary tables. Genes are given as human symbols even where the study used another organism, and not in the table's order.

Genes (2396): RBM17 OTUD4 XPO4 ADGRL1 RELCH LXN CAMKK2 RIC8A FCHSD2 STARD13 CNOT2 BYSL GTF3C2 KIAA1671 ZNF316 EPN1 MDC1 SMARCAD1 ENAH CTPS2 SIK2 THOP1 SENP2 CTR9 CNOT12 VGLL4 PRRC2B CDC42EP2 EHD2 SLC16A1 RSBN1L EHBP1L1 MSH6 KCTD14 NCAPD3 FGFR3 ATP11A PITPNM2 DHX16 BICC1 TPD52L2 CSNK1D SRSF2 LATS1 SETD1B SKIC2 HAT1 PSMD8 CDR2 MYO9B NEK4 SMARCA5 CENPA BRD8 LIN37 CLIP1 AAGAB G3BP2 PHF10 RAPH1 MDN1 TLK1 GTSE1 CDR2L MEOX2 PTCD3 AKAP11 NUP188 TLK2 ANK1 RPTOR CASC3 TRAM2 KLF10 TACC2 THUMPD1 ZDHHC5 SPECC1L SLC25A16 RAB3GAP1 SPAG9 EHD1 HERC2 ACD PRR3 KIF23 RAD51AP2 SLTM RPRD1B LEMD2 SIN3A SCAMP3 CAPZA2 RABEP1 LPIN2 CBR3 JMJD1C FAT1 TSC22D4 DENND4C IQSEC2 KANSL2 MARK2 APPL1 MAPK8IP3 SLC20A2 CWC22 SPTAN1 FNDC3A AMFR NFKB2 PPARGC1B ANAPC1 LARP4B DDX24 MCMBP NSD2 TTLL12 EPS8 TAF12 DUS2 SNW1 PHF20L1 ELAC2 ACAP2 PKD2 PGM2 TERF2 CEP135 VPS51 ARHGAP39 CD2BP2 NAV1 RPS3 CHERP CLUH PALM3 PFKFB2 USP16 PPP1R12A CAPZB STK3 XRCC1 MVP WIZ LRWD1 NCAPH2 ARNT EIF3F STAT1 ANAPC4 NOP14 SEC61B DHX8 SHROOM3 C17orf75 GPATCH2L CIRSR RANBP3 KCTD5 NF1 YTHDC2 PARVA BTBD16 RANBP10 ABCC2 SNTB2 TRIM56 BNIP3L EPHA2 CDC25C TASOR2 CSPP1 OSBP2 EIF2A GMPS RPL29 JAM3 RPL15 PHF6 KAT6A PRKD3 MMACHC APBB2 GPRIN1 SRGAP3 RALGAPA2 SPTBN1 TRMT1 HSPA8 ANXA2 N4BP2 CHD3 CDC23 FAM114A2 LRCH4 VRK2 BLTP1 EP300 RBM25 NUMB TNRC6B LARP1 LIMK1 WDHD1 DBR1 UPF1 LIG1 CIZ1 CTTNBP2NL FBL XIRP1 PSEN2 KIZ NFATC1 ABL1 RBSN RBMX SYTL2 NKTR NUMA1 MICALL1 SNIP1 SDC1 TRIP12 DOCK5 DIAPH3 STX1A NFATC2IP MYO1C PPAN RPS2 ANKRD40 MTMR2 NFIX PTPN2 ANKRD26 SLC5A3 TCOF1 MPHOSPH8 PTPN23 MASTL CACTIN MIGA2 DAB2 ATP6V0A2 UCKL1 RIOK2 RSRC2 ATP2A2 EEF2 GORASP2 SAMD1 PPP1R10 CHMP3 KPNA3 CEP43 DNAJC2 HECA PRKAR1B FAM193A BOD1L1 PARG HNRNPK ACTL6A BRD9 STX6 CSTF2 PPP2R5D PSME2 SYNPO DDX39A GCFC2 TAF3 NFATC4 TTC28 FERMT2 PCM1 ALG3 SERPINB6 SUMO1 EIF4EBP1 FBXW9 NOP58 LRRC41 EIF2AK1 CHAF1A NUFIP2 NCOA6 PEX19 ODF2 RTKN SDCBP SMARCC1 PPFIA1 TALDO1 EOMES MED1 NUP98 PRKAR2A CDK16 EPB41L2 STIM1 KANK2 RALGAPA1 PNKP FIP1L1 NCOA3 EXOC2 COPA RASSF1 CLVS2 AFF4 CBX5 TCP1 CENPC TBC1D22B SLK MAP3K11 HSPA4 PELP1 ERCC6L SEPTIN11 CETN2 CELF1 THOC5 AEBP2 ZNF446 PLEKHO2 DISP2 TWF2 ZFP36L1 N4BP1 LARP6 CDCA3 VASP ARID4B MAPK1IP1L GRIPAP1 ATXN7L3B IQGAP1 NYNRIN PLXNC1 BAP1 TRIP11 ANKRD27 CLIP2 BET1L SYNRG CNP EEF1D TXLNA COG4 NPM3 RNF4 TAOK3 NOP2 ZFP91 CHP1 TP53I11 NAF1 SQSTM1 SOX6 SRC VPS13D ASPSCR1 ALDOA PRPSAP1 TRA2B H1-2 KIDINS220 HNRNPD SUFU BNIP2 HAUS6 CCDC12 RING1 PUM2 CCDC61 ARHGEF7 MCRIP2 SDAD1 NR2F6 LBR ZNF740 AKR1C8 IRF2BP2 HNRNPM CPAP KRR1 ZNF592 IQGAP3 BAD BRSK2 NECTIN1 AGGF1 NUMBL CLN3 HABP4 WARS1 SMG1 LIMCH1 GTF3C3 MTMR6 ICE1 FOXK2 NELFA SRSF3 TPI1 PCNT UFD1 NFYA TESK1 AGFG1 NAV2 PRR12 GAPDH TBC1D4 TMEM131 EML3 ID3 FRMD6 SUCO CCDC6 CEP170 SZRD1 CDK12 SH2D4A RIF1 SP3 YBX1 FGD1 SURF6 PRRT3 NFXL1 APBA2 CDK17 ADAR PAGR1 SF3B1 SRP72 RETREG2 NSUN2 SAMHD1 MINK1 ITSN1 ITPKA RPL18A EIF4H PCDHGC3 ARHGAP35 HNRNPA1 B9D1 PI4KB FAM114A1 IFT54 FRYL SASS6 PTK7 WTAP OTUD5 OSBPL8 C8orf33 HDGF RBM26 CTU2 ATG4D PLAA PIK3C2A MAF1 KGD4 PRMT3 LRCH3 PHF8 RAB11FIP1 CKAP5 ANKRD17 RTN3 SLC4A2 RPP30 NDUFV3 NDRG3 NUFIP1 STAU1 DDX41 ZNF318 EFR3A WBP11 MIA3 PRPF3 PBX2 TSPYL2 HNRNPC CLCN7 RPS6KA4 DDX51 AGAP1 MSANTD2 NOL9 ATP7B YTHDC1 TBC1D10A TRIP10 SLC9C1 MPLKIP C1QBP C1orf35 FLII TNFAIP3 PEA15 SYDE1 ZNF608 SEMA4B HEATR6 RNF20 FAM111A ATF2 SH3BP5L CALD1 ATF7IP FAM234A BACC1 TLE4 CENPB AASDHPPT EZH2 TTC33 EIF4B BAG6 H1-4 MTMR3 ATRX RAVER1 FXR2 NCOR2 KCTD3 CAD MIER2 MAP3K4 CDK11B PPP1CA TGS1 NSUN4 SMIM1 USP10 RRP8 CTNNA1 AGPS RPRD2 CDYL PPP6R2 WDR48 ZBTB21 SNAP23 TOM1L2 RRP9 RPS15 DLGAP1 SKI TOMM70 NCK1 GLIS3 WNK2 GATAD2B ASAP2 ALKBH5 IWS1 UBFD1 NACC1 DOCK7 DNTTIP1 ABR TIMELESS LSM14A PPFIA3 ORC2 FRY MUC19 POLR3E RPL4 PGM3 MLF1 C2CD4C PEAK1 GLI3 NAP1L4 SERINC1 ZNF655 PACS2 CNTLN RHBDF1 STMN1 CCNY CARMIL1 ASPHD1 WDR46 PTTG2 TPX2 RTF1 EIF4G3 GLCCI1 ANKHD1 FOXK1 AIFM1 ATP10D CDK1 ZFPM1 KHDRBS1 DNAJB6 SRPK2 FKBP15 PRP4K CEP89 ZRANB2 PARVB FNBP1 WDR62 TTC39B PUM1 FAM53C CLK1 NUCLEOLIN DNAH3 VIPAS39 SACS ZFP36L2 EIF4A3 ARHGEF40 SERBP1 STARD3NL SMG9 MLF2 NACA IRF2BP1 MXRA7 OR51B6 PHACTR2 PI4K2A ROBO1 SLC35B2 MUS81 RPAP3 MTDH ANKRD2 RBM12B LRRFIP1 LAMTOR1 SCNM1 EIF5 ZNF22 DTD1 RNF123 GTF2F1 XPR1 RRAGC SOX5 SP100 PACSIN3 YY1 MALT1 CHD8 ESYT1 SF3A3 TSC2 ARID4A PTDSS2 CREM IL6ST PIAS1 TMEM40 BAG2 KATNB1 BAZ1A ZDHHC8 SACK1G NOL7 ABI2 SYMPK TK1 QSER1 ZFC3H1 NCAM2 USP47 AKT1 ETV3 BCL3 API5 CLNS1A RBL1 KSR1 CCDC8 NHSL3 EIPR1 MYBBP1A THRAP3 GBF1 PDLIM4 PLEKHA7 EBAG9 IFIH1 MGAT4C ADAM22 SMN1 PHF3 MEPCE EAPP POLR1F HMOX1 SSBP4 SIPA1L3 BCKDHA PDGFRA DST RICTOR CHLSN CCDC97 BRD7 EXOSC2 SLC7A6OS CLK2 MED13L GBP4 PDE3B TCEAL4 ARHGEF1 GIGYF1 SRSF9 HEXIM2 AKT1S1 ADAM17 MTX3 FMN1 NCOA2 WDTC1 CIT THOC2 CAST ILRUN PKP4 TARS1 BCR SRSF11 KDM2B HP1BP3 ZW10 STXBP5 NUCKS1 BZW2 SRCAP SPAST RFFL USP11 DIP2B LUC7L2 INO80B COIL SEPTIN7 CCDC148 MED24 TMCC1 HTT WDR43 VAMP4 PIMREG CDC42BPA ZRSR2 DNAJC21 ASAP1 CRTC1 ACSS2 FAF1 LRRC47 ABHD12B ILF3 MCOLN1 CFDP1 PRKCA STAT3 SART3 BCL9L EIF2AK3 OR6C6 RNH1 PHIP DIDO1 SENP3 LENG1 KIF5B EML4 CMTM4 MBD1 MICAL3 SPINDOC CTNND1 KDM5C PKN1 FMNL2 NAA30 PBXIP1 CLASP2 INTS9 CD276 GOLGB1 RPL17 CHD1 TRPV3 SAC3D1 KMT2D MBOAT2 HNRNPA3 BAIAP2L1 MED14 AXIN1 EIF3E WDR3 CCDC93 TJP1 G3BP1 CERS4 KPNA6 RNF214 GATAD2A ARHGEF12 FAM53B EXOC7 CLK3 EPS15 SKP1 PTGIR RNF25 RIN1 MAP7D1 PLEKHG2 ZNF804B TDRP ADNP GPSM2 LRRC1 SRSF12 REXO1 FNBP4 MYH10 ZBTB7A NFATC2 PGRMC2 HASPIN PCNX3 TMEM87A SMARCC2 MVD GRIP2 UTP20 DSN1 KDM2A CANX POLA2 ARHGAP1 DNPH1 TRPT1 SP1 TRIM42 TXNRD3 ZC3H18 KIF13B AKAP5 TFIP11 ISL2 HARS2 SMAD2 PCBP2 NUP210 PRUNE2 ALYREF KIFC1 BAG3 CAMK4 KATNIP DSP IGF2BP2 SCAP TONSL SPINK5 TIAM2 KIAA1328 PLEKHM2 ATAD1 MPZL1 DBNL PAXX FN1 AP3D1 PITPNM1 BCLAF1 ARFGAP1 CDK5RAP2 PSMF1 ARHGAP32 KPNA4 NHERF1 ANP32A ATN1 RAD18 EFHD2 SMARCA4 KCMF1 AP2A1 OTUB1 ANKS3 ARFGAP3 PAFAH1B2 HIPK2 CREBBP VPS4B BCL7B MYH9 TARBP2 C6orf47 THOC1 PSMD1 MRGBP PSD3 GTPBP1 TACC3 CD2AP HSPD1 CBX8 ZBTB18 TOX4 GPATCH8 DMAP1 CHAF1B TOMM22 NBEAL2 OGFR DMXL2 TAOK1 PSMD11 C1orf52 PPFIBP1 MAP2K2 SSB KPNA2 MTM1 AMOTL2 TRPM3 XRCC6 PSMD2 PRPSAP2 STK10 H1-5 PPIL4 SLC36A4 ATL2 PDE12 MAP1S HERC1 PAPOLG FUNDC1 ELL FLYWCH2 DAXX WIPI2 ATF7 AMPD2 E2F8 ARFGEF1 OFD1 ASXL2 CCDC43 HTR2C SRCIN1 PJA1 RANGAP1 ZNF638 PCNP EIF4ENIF1 PPP1R3D FASN ING5 UBR5 SRRT ANKRD28 BABAM1 TANC2 RRN3 UBE2O UBAP2L BANF1 NAB2 ZNF518B CORO7 JUND NELFB ARHGAP5 DNAJA1 SUPT5H NOL8 GPN1 MIIP KIF1B COL19A1 TMEM230 ILKAP SYNE2 IGF2BP1 CDK7 TRA2A CDC42EP4 BUD13 CCAR2 NUP35 GRAMD1A RPS6 MAPK1 CCDC86 HMGA2 NOLC1 WNK1 KHSRP PABIR1 DENND1A MAP3K2 ITPR1 TCEA1 ANLN DNAJC9 PTPRT SF1 ZFYVE19 STK32B MKI67 PABPN1 NUP153 BRI3BP CAMK2G OCIAD1 SAFB2 CAAP1 MCRIP1 SKA3 PTBP1 ZNF326 SF3B2 SCG2 URGCP TFG IMPDH2 NCBP3 HMGCS1 KAT7 DYNC1H1 FOXJ3 NOC2L ZC3H14 DCK MAP1A KHNYN MTFR1L SNAI2 LUC7L ARHGEF6 PRKD2 CNNM3 POLR1G TOP2B ARHGAP17 TOM1 SLC45A1 CEP192 DENND5B UNC13B PGK1 U2SURP ANKLE2 SH3PXD2A PTMS MDM2 SUDS3 CXorf38 FHIP1B DDX21 KLHDC4 LMO7 FAM219A CLSPN SSH2 PAICS EIF4G1 EIF3G SERPINB7 SLC38A1 PLEKHA3 LIMD1 SORBS2 FAM117B DCAF10 PPP6R1 RELL1 RPS3A ZFHX4 LMNB1 RRP1B FAM174C INF2 CLTA LPGAT1 NAGK PTPN13 RBM23 CDAN1 CAMSAP2 USP34 PRDX6 ARHGEF2 RPS9 LRP6 KIF4A STOML2 RRP12 NFIB NCAPH BCL7C DOCK6 ARHGAP31 XPC POP1 SCFD1 BRD4 SRSF4 CDC25B RRM2 SOCS4 XRN2 TTYH3 PWP1 CENPF AFAP1 CCNH NPM1 CHD4 LEMD3 TNS3 NMNAT1 S100A13 FOXL2 HSPH1 PRAG1 GIT1 GOLGA5 BCL9 FLNA LARP7 TCF20 TBC1D25 SIRT2 TMEM132D MTCL2 GOLGA3 IFT43 ZDHHC18 WWTR1 PCDH1 INTS10 BBX RACGAP1 KLC1 OXTR DUS3L SMAP2 CDCA5 TBC1D5 HDAC5 ATP11B SON SNRNP200 EIF2S2 SLC23A2 GZF1 AHNAK TBX2 CPSF7 GAS7 ARAP1 SCML2 HCFC1 MCM3AP CRYBG3 PALLD CEP152 OSBPL3 MALRD1 MPHOSPH10 DNER DOCK1 SEC23A SRF SENP7 RNF31 SCAF8 FCHO2 PRKAA1 MSL1 VDAC1 KLC2 EPS15L1 CCT3 OSBPL11 TRAM1 GPATCH1 ZNF672 TOR1AIP1 RAMAC FAM76B TPD52L1 KMT2B ECI1 BUB1 RPL23A DNMT1 NBAS MAST2 FAS EDF1 PCYT1A TRIM28 ARHGAP18 GPS1 CRAMP1 SNRNP27 KCTD2 PLCD1 STT3B UPF3B DYNC1LI2 C9orf78 RNF113A PFKL PABIR2 HSPB1 DFFA CEP350 DDI2 DIS3L2 SP9 RETREG3 ZMYM2 GGT7 SYNM CRTC3 MIDEAS SEPTIN4 PHF2 CCNYL1 USP7 CARHSP1 UNC45A LRRFIP2 SCYL1 RPS6KA3 UBE2E3 TMEM214 HDAC2 R3HDM2 USP42 NMD3 FEM1A ITGA4 ERCC5 ZMYM4 DDHD2 KTN1 PDE4B UBE4B SART1 ABCA1 PURB DENND2B NAA38 DDB2 MON2 MACF1 NONO RPL34 MED19 HNRNPLL CCDC88A EDC4 GOLGA4 SIRT1 ANKRD12 TRIM47 NHSL1 BSG SMC4 AP3B1 ITPR3 ADSL SLC35F6 FAM117A SFN MYOF MARK3 PCDH17 UTP14A RGS3 TJP3 JUNB RBM34 RPL28 ZNF629 DENR MYCBP2 RCOR1 SFSWAP POLDIP3 SPATA18 TLN1 ITSN2 NFRKB DDX3X HS6ST3 LYSMD2 PDZD8 EEIG2 ZNHIT6 CSTF3 TOP1 MTA1 HMGN1 DDHD1 SLC4A8 RASA3 RLIM DNTTIP2 NCAPD2 RALY MTMR1 CELSR1 BICRA BRD1 CHRNA4 SHC1 CLASRP PEG10 DPYSL3 ZEB1 TERF1 KIAA1143 MTFR1 SET DNMBP DLG5 EVI5 NUP214 AHNAK2 VDAC2 GSS SH3KBP1 GNAS PWWP2A SUB1 DNAJC5 PPFIBP2 EEF1AKMT2 CDC42EP1 ADAM9 AAAS PTS NFIA PHLDB1 RALGPS2 LRP4 FNBP1L PKMYT1 CHD9 PPP1R7 KANK1 STRN RHBDF2 SMC3 SBF2 GYS1 MIEF1 CDK11A TP53BP2 DUT ALMS1 PRKDC PTPN14 RBM15B SLC20A1 SRGAP1 PYGB MYO9A RMDN3 STRN3 DCP1A VAPB LUZP1 SNRPF PAK2 NEBL PPM1H MCRS1 ISCU RSF1 MED26 ENTR1 TMX1 IGF2R RSL1D1 OSBPL1A CDCA8 JPT1 ARMC10 SCAF1 RBM10 ATG13 TRIM33 AKAP17A NBN SRSF6 TRAFD1 SH3GL1 MCM2 TEX2 ZBTB44 RPS6KB1 HACD3 SACK1H COPE DENND5A TBC1D2B RBM8A ZC3H13 PRKAB1 ENSA SIPA1L1 EAF1 ATRIP MTMR12 WDR20 SPAG1 MNAT1 TMF1 ERRFI1 GPALPP1 SUZ12 EIF3A AKAP6 TSC1 EIF5B IKBKB MAP4 PITPNC1 THSD1 SCARF2 POLH ZNF362 RPS27 RTN4 RRAS2 BRPF1 DOCK10 DCP1B RIPOR1 PLCD3 CKB SSRP1 MYPN PDHA1 ACIN1 RAPGEF2 DNAJC1 WDR33 SNRNP70 PHC3 STK26 PARN COPB2 RBM39 SREK1 PARP4 ABTB2 HNRNPA2B1 MAP2 IARS1 PDE8A CFL2 EIF4G2 SUGT1 RPS6KA1 IQSEC1 LIMA1 SLC4A7 TMOD3 MYSM1 USP6NL CTTN EVL MEF2D RPL13 BPTF RBM15 C2CD5 PSMB10 PPP1R35 MIB2 TMEM94 RNF169 TFAP4 AKAP12 SH3BP4 SETD2 EPRS1 MAPRE3 CDK13 YAP1 SGTA HAPSTR1 STIP1 TSLIG2 KLC4 PRPF38B PI4KA TAOK2 TBC1D15 ZMYM3 RAPGEF1 UCHL3 TAF1C ZNF521 SMPD4 OSBPL5 TJAP1 ZC3HAV1 NEDD4L NIPBL PLEC HMG20A UTP14C ZBTB38 ACE TBC1D1 EPC2 CUL4A SAP130 ACACA SLIRP DCAF8 MAP3K20 IQSEC3 SUPT6H PHKB ANKS1A CENPT YJU2 PEBP1 SEC16A CCM2 MAPK14 CBY1 TLE3 GNA12 KDM1B RBM14 RRBP1 ARGLU1 CDC26 UBA1 MIOS SEPTIN5 LRRC39 SLCO4A1 CCDC102A YBX3 NAMPT AFDN TUSC2 PAXBP1 ETV6 WIPF2 SCRIB NUP93 CTNNB1 USO1 SAXO6 BCL2L12 USP1 EIF2B5 NELFE PDCD5 ZNF106 SLAIN2 GPATCH2 FAM219B E2F1 ARHGAP10 PHKA2 ZCCHC8 ABL2 ZCRB1 SCAF4 PPP4R3A NUP88 POLD3 WTIP DKC1 DBN1 BLNK ATXN2 ABRAXAS1 ARHGDIA NUP107 TRAPPC10 RNF10 NCK2 ACLY NT5C2 VCL KIAA0319L ARAF PHACTR4 ABCA2 NRBP1 SSX2IP MORC2 MADD EIF2B4 DAP ACBD5 PIEZO1 MOV10 PAK1 PARD3B SH2D3C EIF2AK4 GTF2I ZNF654 NCOA5 CLASP1 RPL14 PATL1 POGZ PNISR ANKRD34A TMCC3 AKAP8 EFNB3 NCAPG CEP131 EIF3H RNPS1 SP110 CCNL1 STIM2 NOB1 BRD2 KDM1A ATG9A PALM2AKAP2 ST13 ATF3 FZR1 ABCF1 FXR1 GPHN SEC31A TSSC4 RBM27 CHD2 ALDH1A2 GOLGA1 PPID NANS RAPGEF6 MAP7D3 ABCC4 ENDOV SEC22B MICALL2 TFAM NCBP1 SRSF7 LAS1L UBR4 ANKZF1 GNG12 IBTK WDR4 ERCC6 PARD3 BRD3 ARHGEF11 NFKB1 MEF2A DCAF6 CTPS1 GPSM1 ATAD2 NAP1L1 SF3A1 UBAC1 MON1A SAP30 HLA-A PPP1R13B AAK1 HDGFL2 EP400 TNRC18 OGA SOX9 RTTN LIG3 CAVIN3 RFC1 H1-3 HDLBP CUL7 TRIM3 HMGA1 CAPN15 ANKRD13D PPP1R13L ERG SASH1 PRPF40A DDX20 RBM4 MPRIP ARFGAP2 LMNB2 MAPK6 TMEM245 GTPBP4 CBL FUNDC2 NRDC FLCN RPUSD2 HTATSF1 MTA2 DLGAP4 ZNF280C DDX55 CIC CDS2 HSF1 EIF3J OSMR EEF2K NFKBIL1 CEBPZ RPS14 MGA ZMYND8 FHOD1 EPB41L1 STK11IP RIPK2 EMSY MISP RBMX2 POLR2A CHAMP1 EGLN1 EMD ANKRD11 TBXA2R NCOA7 BRAF PCIF1 CAP1 FTSJ3 TCF3 RNASEH1 BIRC6 SLC15A4 TTC39A KAZN SNX17 NRBP2 NCOR1 VCPIP1 PARD6G LASP1 LIN54 TBC1D10B CAP2 ESF1 SRPK1 TNPO2 TOMM34 EPB41 LUC7L3 ARHGAP28 FOXC1 USP39 GIGYF2 PRRC2A SPIRE2 FDX1 DHCR7 MFAP1 ARHGEF18 MATR3 DIAPH1 SRSF8 MYC CSTF2T ELK1 PGRMC1 PPIP5K2 BICD2 KIF1A CLCC1 CCNL2 NUF2 RBBP6 SRFBP1 PTOV1 QSOX2 HSP90AA1 PDE7A RB1 FAM135A NGDN WRNIP1 RBM5 RAD23B PRKAR1A ZNF639 OSBPL7 GTPBP6 TPD52 RAB11FIP5 ELFN1 SUPT7L SMARCA1 ZC3H8 DHX34 NCAM1 ZSWIM8 MAX MAPKAP1 TMEM237 KIF1C FOSL1 TFE3 FAM178B TERF2IP CAPG WRAP53 DYNC1LI1 GAS2L1 RALBP1 CASKIN1 ANK2 PLIN3 SH2D5 LSR SEC14L1 MAP4K2 FNDC3B MAP4K4 EIF4EBP2 GIT2 PEG3 CHCHD3 LARP1B ARRB1 PRKAR2B PML RUNDC1 KIF3A SPATA13 ECT2L DOT1L NGRN SSH3 MARK4 TMEM201 PSEN1 GPATCH4 LHX2 CLTC SLC12A7 CIAPIN1 PANK4 TRIM32 WDR59 MAP1B SMG6 SAMD4B SRRM2 TACC1 CASP7 NOPCHAP1 SCAMP1 UBE2J1 ARK2N PSIP1 RPAP1 UHRF2 SYNE1 TAB2 RBM33 NUP50 STRN4 TMBIM1 DVL3 BRF2 ERC1 BET1 ESS2 MSTO1 BRCA1 ZBED6 SSR1 ASH2L BIN1 IRF2BPL ZNF768 IRS1 REPS1 U2AF2 SETX MYL6 SDE2 FBXO42 UNG SORBS3 NEK1 CCNK USP15 LDLRAP1 TNS2 DDX42 CCDC9 ZNF687 TOM1L1 MTCL1 DDX50 PXN WDR44 ROCK2 RBM6 MLXIP TRAF2 APC MAVS SPHK2 ACSL3 NMT1 FRA10AC1 RFX7 AJUBA RASAL2 BLOC1S3 SSR3 PTMA MAN2C1 CPSF1 ORC1 FBH1 ITPKB ARID1A ABCC1 ZNF609 ERF TOP2A SUN2 BRAT1 ACSL6 RTL1 MDH1 AKAP13 MLLT1 TPR ZZZ3 KIF7 PIK3C2B PRDX2 MAGED2 PANK2 PNN TMEM51 NEMF DONSON DENND4A OPTN HNRNPUL2 URI1 TRIOBP USP24 OSBPL10 MYO18A CDH11 RBMXL1 OXSR1 CLN6 HUWE1 KLF3 ARHGEF26 SSTR5 WDR70 ZC3H4 PAK4 CYBRD1 SNX27 DDX1 FBRSL1 CCNA2 PARD6A ADD3 NSRP1 EDC3 RECQL5 CLK4 NF2 SCYL3 PGM1 HPS5 RBM12 NIBAN2 SNTA1 TNFRSF19 UNK NDE1 ZFYVE26 SRSF1 PCF11 DNAAF2 PYGL NKAP DOK1 PLEKHA2 UIMC1 TRAPPC12 TASOR PCBP1 PKM ZNF440 ARFIP1 ZNF830 USP9X ATP13A3 DPM1 PIKFYVE CEP170B CHTF18 CTDSPL2 GABBR2 TRIM37 NEDD1 TTC17 PFKP PPP1R16A UBL7 NEK9 SLX4 SLC35H1 PTDSS1 PPP6R3 PLEKHF1 USP8 STK39 LEO1 CAMKK1 KDM4A TFPT SSH1 DPYSL2 DDX46 MIS18BP1 ENO1 ITPRID2 NADK RAB12 CEP112 SCAF11 C12orf43 TBC1D9B MYPOP CAPZA1 FAAP100 RNPC3 SGPP1 ALS2 TMEM120A ATL1 SPEN SARM1 PPP4R2 R3HDM1 KMT2A WHRN SAFB CDK18 PPHLN1 YJU2B ZFR TECPR2 ARIH1 RAF1 DGCR8 EI24 VGF ERBB2 SPATS2L GNL1 PALD1 ATXN2L MYO5A HJURP RCC1 MAML1 MSL3 MARF1 NOM1 OSBP PALM RASSF4 RBL2 MYEF2 RNF213 GPRASP2 GRK2 PACS1 SIX4 SRRM1 CAMSAP1 PNPLA6 HIRIP3 MCM3 MELK CHFR RABGGTB FSIP2 GAPVD1 PA2G4 CBARP PRCC CHMP2B PHF12 DNAH6 PDCD4 MFAP3L UTP18 INCENP ELAVL1 APEH CEP250 PDLIM7 STX4 ATXN7L3 FAM111B TGFB1I1 TMPO WDR26 GRAMD4 ZHX1 PBDC1 ZNF513 YTHDF2 PHRF1 SRSF10 PER3 PRKRA RBM7 HNRNPU ZYX CNOT4 SIDT2 FRMD7 SNRK PSMA3 ZNF148 AHCTF1 MXRA8 WAPL ARHGEF17 UTP3 SLC9A1 ARHGAP21 GFPT1 NOP56 NSFL1C ZCCHC2 PRRX1 WASHC4 PPP1R14B CROCC SND1 PTPN1 PTPN12 SLC4A1AP PKN2 LPIN3 LOXHD1 GTF3C1 CFL1 IFIT3 TP53 MAP3K7 GDAP1 METTL14 ATAT1 AVEN MARCKSL1 SPIRE1 RAB34 SNX1 CXADR RAI1 CMIP HMGXB4 GPBP1 HDAC4 ARHGAP12 SEPTIN9 TTC6 REEP4 TOE1 ANO8 TJP2 WWOX RIOK1 CCP110 XPO6 SUN1 PRDM2 WDCP DCUN1D5 FAM177A1 VIRMA CPSF2 PSMA5 TMEM179B DNM1L DDX54 MYH14 WAC KIF26B MCM6 ANKIB1 ATP13A1 FAM169A TCEAL3 ADCY6 SAAL1 FKBP3 PYGO2 SNAPIN EEF1B2 EPB41L5 PDAP1 KIAA0930 PPIG IFNAR1 EXOC8 TRIP6 DLG1 ARHGEF16 RANBP1 ZNF460 TP53BP1 CDC42BPB REEP3 BCAS3 ULK1 DBNDD1 TRIM24 AKIRIN2 HS1BP3 NIM1K SLC43A2 RABGAP1 RANBP2 PDS5B HSPA4L LARP4 SVIL ZC3HC1 ZAN PRPF6 USP20 H1-10 ZNF217 PPP1R9B RPL21 KCTD15 RABL6 PPL HSP90AB1 DSTN LRRC8A RHBDD1 RCOR3 PNPLA2 MAST3 WASHC2C WDR77 CTAGE1 JMY ARL6IP4 FTH1 DMWD APBA1 NFIC CHST14 GCN1 TBC1D14 STRIP1 SETDB1 ARFGEF2 EXOC1 CEP68 OBSL1 MECP2 TANC1 PSMC3 RPL27A MEX3C PRRC2C LMNA KRI1 CDC20 LAMB3 RAB11FIP4 BCOR ZDHHC14 DCLK2 NCKAP5 RPL3 METAP2 CBX3 CD44 TRIM25 CEP55 HELZ STUB1 AP1AR PDS5A HNRNPUL1 MTSS2 MRTFA ASMTL SNX2 EPN2 PPP1R18 TTN MAD1L1 CLINT1 DAAM1 HDAC1 SUGP1 CENPI SNX3 FARP2 EHBP1 SYAP1 DTX3L ADD1 MLH1 PAK6 ADGB DCAF11 SAMD4A SLBP MCM4 ZFHX3 TCP11L1 CPD BCLAF3 BAZ1B CERT1 KNOP1 CPSF6 NIFK AATF PLEKHA4 SEPTIN6 BEGAIN ABI1 SH3BP1 YRDC VIM ZHX3 RERE SIK3 ATG2B GTF3C4 MRGPRX3 IVNS1ABP
Column: mmc4.xlsx-S2_-_Phosphoproteomic_dataset_o-Unnamed_3
Caption: in the DasR/A204 comparison across all three biological replicates (Fig. 1C and Table S1, **Table S2**)  Table S2Phosphoproteomic dataset of DazR vs parental A204

Paper: PMC5673060 (part 1 of 2)
